Paper: PMC11148070
Gene lists read by software from the paper's tables and supplementary files (Rummagene). Names were converted to human gene symbols, whatever the organism studied; row order is not kept.

Column: 41598_2024_63695_MOESM3_ESM.xlsx-Sheet1-Gene
Genes (27): ATM CCL5 CXCL10 CXCL11 CXCL9 DDX41 DTX4 ENPP1 IFI16 IKBKG IRF3 MAP3K14 NFKB1 NFKB2 NLRC3 NLRP4 PARP1 PRKDC RELA RELB STAT6 TBK1 TRAF6 TREX1 TRIM21 XRCC5 XRCC6
